Paper: PMC6326331 (part 1 of 2)
Source: Rummagene, which extracts columns of genes from supplementary tables. Genes are given as human symbols even where the study used another organism, and not in the table's order.

Column: NIHMS81039-supplement-Table_S6.xlsx-Borregaard_list-ENSEMBL_ID
Caption: 2013 and selected the proteins whose granule assignments were supported by other existing literature (**Table S6**)
Genes (124): LAIR1 LRG1 CLEC4D CSTB FTL CD93 GLB1 ADGRG3 ARSA HP RNASE3 ANXA3 PSTPIP1 GPR84 CD44 RNASE2 CD53 CAMP C3AR1 FGL2 CYBA C5AR1 ITGAX ITGAL CRISP3 AZU1 ELANE CHIT1 CD82 GUSB PLAC8 P2RX1 CTSD CST3 CD37 BPI MIF OSTF1 CTSS CTSB ANXA1 PLD1 NPC2 CSTA CHI3L1 MS4A3 CD33 HLA-G LTF PAFAH1B2 PRG2 SEMA4A FCGR2A MAN2B1 ANXA5 ICAM3 ARSB CR1 ANXA4 PRSS3 LCN2 FCAR CD59 FUCA2 TCN1 PRG3 MMP25 TLR2 ADGRE5 PRTN3 OLFM4 ITGB2 CD47 FTH1 PLAU MPO CD63 SLPI FUCA1 LGALS3 CTSC HEXB FPR2 ANXA11 MMP8 LYZ FCN1 SIRPB1 GCA HEXA CD300A MANBA FCGR3B CXCR2 CXCR1 CTSG CLEC12A LILRB2 LILRB3 CD177 LTB4R ITGAM LAMP2 OGFR LAMP1 CRISPLD2 CTSA PTX3 PPBP TYROBP CLEC5A GLA OLR1 B2M LRRC7 SELL SERPINA3 CTSZ TIMP2 GRN AGA CD14 CTSH MMP9

Column: NIHMS81039-supplement-Table_S4.xlsx-DynK27AcProm-cluster
Caption: we divided these regions in two categories each made of eight subgroups (Figure 2B; **Table S4**)
Genes (3): EXOSC2 EXOSC10 EXOSC9

Column: NIHMS81039-supplement-Table_S4.xlsx-DynK27AcProm-target_gene_s
Caption: we divided these regions in two categories each made of eight subgroups (Figure 2B; **Table S4**)
Genes (1003): UBLCP1 ACP6 PHF1 SLC39A8 ALDH1A1 WEE1 KIF13A H4C16 KANK1 ZNF429 MRPS21 HLA-E ADGRE5 GBGT1 MTFP1 UTP6 CD38 SLC66A3 ANGPT1 ZNG1B MAGT1 SLC9B2 IQGAP3 GXYLT2 SH2D3A TTC21B KLF11 CDC42EP2 AHCYL2 ABLIM1 RILPL2 TMTC1 RAB11FIP4 SKI ADGRE3 USP4 LMAN1 DDX3Y BMAL1 TEX2 PI3 SYNE1 PES1 STK11 FPR2 ECHDC3 ZNF681 C12orf43 NKX3-1 HJURP UTP20 MEF2C CLASRP PHACTR3 MNS1 MYBL2 BMAL2 IGF2R CD177 PRIM2 MAP1LC3B2 DLEC1 NSUN4 PRSS57 CRPPA FANCC R3HDM4 POU2F1 OSM PLPPR2 E2F7 FAM156A INHBB PARP15 HCAR2 FOXO1 MMP9 BRWD3 AP2M1 SRM RASSF5 GPR84 EPB41L2 ABAT MAD1L1 LAMB3 DDX21 IL13RA1 TBC1D8B NCF2 WDR55 CCDC34 GNG2 LCN2 TBKBP1 CD48 SERPINB8 CR1 MND1 UNG CNRIP1 DDX27 SLC67A1 ZNF684 CCDC69 UQCC2 ZNF135 PHOSPHO1 POLD3 ABCB6 CHST11 USP45 KIAA0513 PHACTR4 DOCK5 PIK3R5 FBF1 JOSD1 EFHC1 IL1B TRAF5 FUOM ERGIC1 MRPL3 MEF2D RTL8C CNDP2 XYLT1 TUSC1 ZNF581 TCEAL4 CHST15 ZNF555 LITAF CHST2 ZNF396 LDHB CD53 KRT23 SEM1 AKAP13 LGALS1 DEF8 LRP5 COLGALT2 RASA3 GPT2 ISG20 SLAMF7 CASS4 PPP1R15A TEX9 CFP C5AR1 FDPS ANXA2 ADGRE2 SH2B2 PLEC PARVB ADAM19 SYTL2 RLIM VNN2 CD96 ZBP1 ZNG1A POLD1 PLEKHG3 TRIM5 CFAP92 RALGPS1 EPAS1 CLIP4 TAGLN2 GNPDA2 TJP2 ADA KIAA0319 TBC1D25 IL1RAP PLEKHO1 RIPK3 MFSD2B RFFL ST6GALNAC3 PIM2 IL18R1 ABR PLA2G6 CXCL1 DYNLT5 SULF2 ELMO3 THAP4 KCNQ1 HCLS1 PHF20 RGS2 ECE1 ACTR5 LHFPL2 ST6GALNAC6 CD55 NTMT1 THEMIS2 ENOSF1 E2F8 TREML4 TSPAN17 GRIPAP1 IDS C1orf74 SH3KBP1 DNAH10 CSF2RB NFYB QPCT MEGF6 ARHGAP12 BPHL TNFSF14 MSANTD4 CASC3 STK40 ASCL2 CCDC171 CNBP HLA-DQB1 TCEAL1 AMPD3 EIF5A SLC39A10 PPM1F STK17B SACK1D LRRC23 NAAA SEPTIN9 KCTD3 E2F3 RIPK4 IFRD1 F5 FGD3 ZNF226 WDR19 KDM3A POLE2 RGS18 RPS19 GJB6 PICALM CAST MPO ERI1 GRSF1 PCOLCE2 CD320 FADS3 VPS18 MNT DHX34 SERPINA1 EPDR1 NR3C1 SPRY3 SUN1 CPD RBM39 RNF13 KCNQ5 INSC CYB561A3 RAB8B ZKSCAN5 CYTIP RDH13 NBN TFEB C1orf198 ACOT7 MYC CRTC3 ATP2C1 GGA1 SLC9A8 PF4V1 PLD6 GSTP1 FAM131A EREG SMN2 GRWD1 FAM177A1 TNS3 ZNF69 SRGN SHISA5 MRTFA MMP17 AVEN HVCN1 ZBTB39 LAMC1 NLRP6 CDYL TUBGCP5 FOS CDC42EP3 TMEM67 DENND2B TAL1 CCL4 CDK1 FILIP1L LIMS1 RABGAP1L ATP9A NFKBIA FBP1 CEP131 AAR2 RUBCNL XPO6 CCNH CREB5 BCL2A1 ATIC PNKD FLT3 CNOT3 MMP8 HRAS CXCR1 SPATA2L FUZ QDPR TIPIN EGR1 IQSEC1 ZNF525 GHRL STEAP4 MINAR1 AIF1 LRRC4 ZNF3 EIF1AY TNFAIP6 OGFRL1 TMEM71 SLC11A1 WAS SRPK2 PLCD1 DNA2 SLC7A7 FGF13 TNIP1 FCN1 CFLAR CMTM3 PIMREG CLEC6A GOLIM4 FBXO25 CCDC124 NR2C2AP PDIA5 RASSF2 TSPAN4 SGK1 EIF4B GLIPR2 PI4K2A DYNLT1 SLC35F2 LRCH1 MAFB LFNG PRDM1 NIBAN1 HNRNPC TTC22 NFKBIE ADA2 FIGN FCGR3B CIC GRAMD4 ZNF544 TAF4B MFAP1 HK1 INAFM1 SLC1A3 DENND2C BEX1 UBA1 ST14 CFAP251 VKORC1L1 CHRAC1 SUCNR1 PRDM10 MME MYLIP CCN3 EGR2 MSH2 KCTD15 RBM47 CLEC4A SRA1 ALPL PRKAR2B TAGAP RTF2 PPIF DCAF4 GEMIN2 HSPA4L DNPH1 GABBR1 KYNU MYCL ATG16L2 EXT1 TPST1 CCNJL H2BC18 SYTL3 SMARCA2 RUSC2 SPC25 NLRP1 PADI4 GDI1 LRRC25 RASGRP4 TRANK1 E2F1 ELANE RAB39B GK GNAI3 MAPK13 RXRA DMC1 ZNF730 PLP2 CCNE1 PANX2 CDK2AP1 DMWD RNF215 PLXNC1 GLT1D1 SAMD1 PIR TOP6BL ZIK1 FAM124B HNRNPF FCGR2A S100A5 SLC15A3 SEMA3C DPH1 CAMK1D CSF1 RAD54L NOP58 BMP2 LOC102724023 OASL ARSG WBP1L TRAF1 NCK2 TGM3 LGALS9C NEDD9 TMEM185A TP53BP1 C9orf72 OSBPL11 CASK RDH11 RHOB SLC43A1 MICAL2 LIG4 VOPP1 TGIF1 NENF NLE1 RAB11FIP1 CBX7 ARHGEF39 ZFP69B RLIG1 HIF1AN TMCC3 CYP27A1 HAUS7 MAK MAPRE2 GIMAP8 OSBPL3 MARCHF8 GAB2 ALOX5AP TREML2 THG1L HIC2 SCARF1 CENPM ADCY4 FAM107B DNMT3A USP11 TCF4 TRPS1 CCDC24 RPS6KA2 ZFP64 SLC43A2 GGH HELZ2 FAM3B CDK5R1 CENPA RAB28 ATF7IP2 CERS4 KDM5D RHOG BTN2A2 NAPG CLXN TP53I11 MFN2 LCA5 PPCDC IFNGR1 ADAP1 ETV5 SRSF8 TUBB NOS1AP H4C9 ZNF678 CXorf65 PMFBP1 PDE4D RAB29 B3GNT7 HPDL KAZN DDX18 MGAT4A SBF2 CXCR4 POFUT3 GPATCH4 MOK PRDM8 NFIA TRIM26 SULT1A2 MTFMT MYO5A SLC12A6 PDLIM2 RNASE2 PLK3 SNRPC LTBP1 TNFSF8 HMGCS1 TBC1D1 DSE SOX4 AKR1A1 MFAP3L OSGIN1 HMOX1 HCAR3 SULT1A1 ZFP36L1 UTY TTC7B CPQ METRNL YBX3 CD83 POLR1F SIAH1 BATF3 WDR76 BIRC3 ARRB2 TREM1 DSCC1 CEACAM3 MDM4 KCNH3 OBI1 UBE2T VPS37C TRIM62 KL SKAP2 CCR1 THBS1 CLEC7A STX4 SASH3 BMF LTBP2 HIVEP2 FBLN5 OPLAH ACSL1 GBP1 KCNK7 ST6GALNAC2 DHX40 GPR68 NFKB2 LSG1 AP3D1 CYSLTR2 RBP7 PLXNA2 ULK4 AZU1 VCAN UGGT2 GPR65 CCDC170 DPY19L4 ABTB2 CASP4 LVRN SPEF2 PIGU FN3K SLC35A2 RAC3 SYNGR1 SH3GLB2 BSPRY CCND3 C8orf88 ANKS6 PLXDC2 CDC25A PRDM5 NUAK2 MIDN ITGAX LRRC75B CCL4L2 PMAIP1 SRXN1 ZNF385A NUS1 SDE2 SLC2A3 KREMEN1 SMPDL3A APOL1 ZKSCAN4 FKBP9 TIGD3 TXN2 RILPL1 ALKBH2 ABCF1 KLHL5 RETREG1 CNOT10 PPARD TSPAN13 U2AF2 SLFN12L LMTK2 ZC3H12D MED18 MYO1C IRAG2 BCL7A OPA3 SBNO2 SLC1A4 TRAF3IP3 DEFA4 ZBTB16 SH2D3C PRKAG1 LTB CD82 CBFA2T3 KIF3C EIF2S3 GNL3L RNF122 PDE4B CLEC12B ZMYND19 PROK2 PIM1 CENPV CAMP NINJ2 ID3 VWDE ZNF221 LGALS3 PIK3C3 C1R IL1R2 SREBF1 RFX8 PRMT2IP IL12RB1 KIAA1586 ABCG1 HPCAL1 GSTM1 CXCL8 POGLUT3 SH3BP5 APOBEC3A LMNA FGFR1 ELOVL6 VASP ACP5 SECTM1 TSC22D3 LRRCC1 RAB20 CYTH3 PLAUR AGFG2 PRMT1 PRNP VNN1 ICAM2 CDC6 IRAK1BP1 GAA KIT CRISP3 SPP1 H3-3B H4C2 RPGR SNN TSPYL2 SLC16A14 MRPL11 ADGRG3 APH1B PIGM BEST1 CFAP54 CCL28 TNFAIP8 RASGRP1 TPRA1 TOP1MT DNMT1 AKR1E2 CLCN4 LY96 TNFRSF10D EMC2 FFAR2 TJAP1 ZSWIM1 MKI67 FCHO1 SLC37A3 MTHFD1L ICAM1 SEPTIN5 SLC46A3 NOD2 ZDHHC18 PRMT6 DAPK1 PRRC1 KIF2C KRABD4 CACNA1E PTK2 GRAMD1C STK10 FTCDNL1 S100A11 GTPBP1 SEC14L1 EMID1 CDC42BPA UGT3A2 HACD3 ARHGAP26 STAT4 NOLC1 TGFA COX6C RPS6KA1 MAPRE3 SLC6A12 NT5M PTGDR IFIT3 ZNF407 TMEM45B ZNF318 PLEKHA5 FGR SPRY1 ACOT9 CAMKK1 CCDC112 FKBP8 TFE3 ENG MLC1 PTPRC CATSPERG APOM ZNF518B SPATS2 ANKRD17 ANKRD36B GRK6 GM2A NLRP12 TRIM9 SLC28A3 C5AR2 LAPTM5 ITM2A N4BP1 CYRIA MARCKSL1 NINJ1 ELL TPM1 SIPA1L1 ZNF677 GKAP1 CDC7 CTSH ZNF90 LRRC34 CLP1 PHACTR2 PGK1 NADK CD58 LTC4S GBP4 CTSG IRF8 THRAP3 WHRN RELB ATG7 MREG GINS2 NMNAT3 TUBB6 MID1IP1 RAPGEF1 QTGAL CD14 ARFGEF3 FOSB ERI3 CHM CWF19L1 ENSA HTATIP2 KY NIBAN2 RPS4Y1 PHLDB3 EPB41 CPOX JMJD1C TMSB4Y PRRG4 CDC14B HOOK1 NEDD4L CCSER1 ZNF467 AREG MRPL28 SLC11A2 TMCO6 LILRA5 TBL1X RPP30 DUSP14 MGA PLCXD2 H4C11 GARRE1 HOXA9 ELMO1 RPA2 CDKN1C SOCS6 SPOCK2 GLIPR1 GTPBP3 THBD TMEM154 IL1RN POLM SCML1 SLC9A9 RPS3A PRR5L COTL1 H3C12 SLC9A6 MAP4K4 P2RY14 HSPG2 XAF1 RGL2 F2RL1 OSBPL1A AIFM3 RALGDS DTX4 ATOSB CHAF1B GBP2 CCDC9 PRTN3 ZNF267 PER1 RPL39 ABL1 SLC37A2 LYST RGS1 ARRDC4 IGF2BP2 ISL2 SPI1 UMPS ARHGAP29 GNPNAT1 EVI5L RSAD2 SHKBP1 DCAF1 LTF MX2 ECT2 POLG2 SMIM10 RSPH14 P2RY1 FPGS LPAR2 ACSL3 TAF13 ZUP1 BMX SLC25A15 PTPRE RIPOR2 ITPKA LPAR1 H3C6 LZTFL1 IFRD2 ICA1L TBC1D15 ZNF200 CA4 SMAD1 SYAP1 LRRC17 GFI1 NFATC1 C8orf33 PALS2 FAM13A GIMAP4

Column: NIHMS81039-supplement-Table_S1.xlsx-PM-MM-HGNC_symbol
Caption: analysis between subsequent stages and between the initial and the final stage (Figure 1B; **Table S1**)
Genes (2493): BLTP3A XK RUSC2 TMEM38A ARG1 TNFRSF9 WDR46 PECR STAT3 ALDH1B1 BICD1 MAP1LC3B CYB5R4 TBXAS1 VAV1 UGP2 GOLIM4 OGFRL1 CCDC28B GGCT CREBRF TBC1D10C CHAF1B ECI2 SUN2 MRPS21 ITPRIP FASTKD1 SASH3 CMIP H2AC25 S100A9 GCSH DHRS11 DNAJB2 TMEM88 TNFRSF19 IFT54 SSBP3 ZNF281 H3C6 COLGALT2 SPTB RNF182 SORT1 FOLR3 MMP17 DUSP3 ITPKA SLC43A1 CENPH VWDE CTSH RAB27A SSBP4 OSBP2 CARS1 TFEB ZNF584 DMTN CFAP44 UGDH TCEAL3 ITM2A NADK TMEM243 HAUS4 RPS6KA2 ZNF512B TEX9 KIAA0930 CCNG2 DPH1 TOGARAM2 CTAGE4 NPM3 LILRB5 MYC MCM3 RHD SMARCD3 STK10 ZZZ3 ZNF777 MRPL3 CATSPERE MYO1D ACY1 CDK2 CLEC4E TBCD MTFP1 DCTD ST6GALNAC2 CERT1 SNX10 POC1A TSPAN17 SCPEP1 FAM177A1 SPEF2 BYSL YWHAB SLC25A37 HBG2 GPR155 FCGR2A SLC16A9 DIP2A PGAP3 COTL1 DPY19L2 CFAP36 LMBR1 CRYBG3 NCF2 LRP11 DHODH KAT2A SMIM26 MANSC1 YOD1 TXNRD3 SPATC1 NANP LHFPL2 WDR76 MAST2 LRRC4 CRISPLD2 AK1 PLBD1 TMEM91 MLST8 ALDH5A1 TCTN1 CKLF CBX2 PTPRC SCFD2 ALKBH8 ISOC1 TSR1 CCDC186 TGFBR1 KCNH2 VANGL1 C7orf25 ZDHHC23 NHP2 ITPRIPL2 ATP6V0A1 LILRB2 AKAP1 PKIG WDR1 ZNF664 TUBGCP4 ARHGEF6 CRIP3 SERPINA1 KANK1 SARM1 ZNF367 SNTB2 ALPK1 RNF144B RHPN1 WDR54 FAM216A PPFIBP1 CXCR4 TAF4B PHACTR2 SLC6A6 CCNDBP1 ADAM8 MAGED1 MVK TMEM154 ACOT7 SOAT1 CD38 NFIA NFIX MTMR3 PIGW CST7 LDHB SEMA4C CEACAM1 MMD TPM1 SMCO4 RHOBTB3 RHOF SIGLEC9 PCMT1 DNAJB14 SPNS2 INPP1 RBMS1 XPO5 SPIN2B GYG1 FDX1 XRCC5 VAMP3 DYRK3 F5 CDC6 TLR8 NDUFAF2 CENPV ABHD14B MMP27 ARHGAP26 RNF215 ZRANB3 SLC24A3 LZTFL1 TSC22D1 NUMB IL18R1 PIGM TMEM120B MACROH2A2 TRIM58 RMDN3 CILP2 MFHAS1 ZNF215 SLC39A10 IRF1 TMSB4X EPHA4 GFI1B SLFN11 TNFRSF10C ST6GALNAC3 ST3GAL4 SEMA6A MIPEP APOL4 CA5B ZDHHC17 SLC16A6 SLC25A10 PRMT5 YPEL3 R3HDM4 UPB1 DHRS13 CHIT1 PRR13 NPRL3 GADD45GIP1 VAV3 METTL8 PAM APEX1 TRMT5 PFKM KIT RCC2 FOXN2 MCEMP1 ARHGAP10 IRAG1 ARRB2 MGST1 SARS2 DPCD RIBC2 BRCA1 TBC1D8 SND1 MAMDC4 MARCHF3 STK38 TAF6L RETN ACCS PAICS ACOT11 SMAP1 SSR4 TFF3 FUT8 PAFAH1B3 PTK7 AMMECR1 TRIM16 SUSD6 SMAD1 CCDC9B TPRA1 NME8 E2F1 LILRB1 LYN ADAT2 BCKDHB PALM2AKAP2 PPM1M NRIP1 PLAUR CAPRIN2 RASAL3 TGIF2 CD68 ADGRG3 PRMT2 OSBPL8 TAMALIN SOD2 LASP1 RTF2 ZIK1 GGPS1 ZBTB47 PES1 TRMT11 ARMC5 BEND5 GMPR POLD3 KBTBD6 ACTG1 SLC4A1 ETS1 IMMP2L C16orf54 SHMT2 RBL2 ACTR3 FBXW8 PLCD1 C1QBP ALG8 TEX10 GGA2 NXT1 UQCC2 HCLS1 EMB IQGAP1 CFP HELZ2 MAP7D3 INF2 FOSL1 SERPINE2 POMGNT1 SRSF8 KCTD3 OPRL1 SPINT2 AIG1 BTG3 HRH4 OSBPL11 SOX6 GNAI3 FBXL5 MYL4 ST6GALNAC6 ARHGEF1 LDLRAD4 MARVELD1 CCNJ ANAPC1 S100P STIMATE-MUSTN1 LTA4H CCDC126 CA1 MLXIP PREPL UGGT2 PPA1 ZNF678 PASK GCNT2 TAL1 ODF2L FANCA TMEM63A TRPM2 GPR108 FADS1 FRMD4B AIMP2 ORC1 SHB UMPS UTP25 LGALSL CHAF1A EEF2KMT KDM6B MSTO1 CCNE1 GPT GPSM3 GNL3 BRME1 MFSD2B MTMR6 SLC25A19 WDFY3 CALR CTNNAL1 RNF103 LYZ DOHH CLDN12 SMAD3 FAM168A ZNF491 PPP1R2 STX7 BIN3 MCM5 DNAAF5 ACACA PTAFR AGFG1 PTPN6 ANTXRL ROPN1L TES OXSR1 NBDY B3GNT7 SVIP SDHAF4 GNB2 EEF1G RUVBL1 TMOD3 PSAP GSTP1 AARS1 UCK2 EAF2 PLCB2 ANKRD18B BCL11A BCL2A1 CCND3 LRRCC1 ANXA3 SPN CASTOR1 CPVL JADE3 RIN3 S100A8 P2RY11 CD320 IL10RB PNO1 PAWR SLC18A2 DUS3L EML4 NAF1 SPHK1 RBL1 RASSF2 LRRFIP2 PRIM2 BOP1 NEO1 MRTFA RALGPS1 NMUR1 C20orf96 NBPF1 MYO18A PACC1 PKLR RPS6KL1 CD300LB P2RY13 BIN2 HSPG2 MTR RFC4 ENOSF1 LTBP3 NOCT EPB42 ADA2 ADCK1 ARHGAP30 CEACAM21 IFT22 UBE2H CORO1C CD84 PPIF RGS10 RANBP1 CTSE CXCR1 TTC27 RBBP8 PSEN1 NLRP12 TEDC2 LRRC8B SLC26A2 CDCA7 HPD SEL1L3 KIAA0825 KLF5 PEPD CA4 BLMH ZWINT BOLA3 ZBTB39 ALOX5AP TMEM237 FANCG TNF SRGN NLE1 RFESD FPR2 KBTBD11 BRI3 STAR AGPAT5 MYO5A XKR8 SACS POLR1G PELI2 NME1-NME2 TRIB1 SIPA1L1 SKAP2 IFI16 PIR BLVRB CDK4 VEGFB ENOPH1 PROSER2 RFLNB LILRA5 DYNLT3 SLC20A1 WDR18 P2RY1 CHEK1 SRPRB MTARC1 ADA USP35 RPGRIP1L SMIM15 GCSAM TRMT6 ZNF770 HBA1 CDC42 DPEP2 LIPE TMEM177 HSPBP1 PIM3 PAK1IP1 RILPL1 MEFV TCEAL4 TMEM161A RSL1D1 ZNF699 LCN2 PPP1R14B ENTR1 TP53I13 BLVRA RAB11FIP4 TARBP2 RP2 RASSF5 THAP7 DDB2 LTC4S BTBD10 COX7A2L ANKRD9 ARPC5 ARL8A CABLES1 EXO5 ADSS2 NCEH1 CMTM6 OLR1 QPCTL LRRC61 FABP5 DAPK2 NR2C2AP ARHGEF26 CORO1B GABARAPL2 FHIP1A ADGRE1 NCF1 S100A11 ZMYND19 TSPAN4 NAV2 RAP2C CLXN SPICE1 STRADA SLC15A3 HBB PPP3CA MINDY1 CDC73 PLTP MUC1 MACROD1 GLUL DCAF4 KDM2B OXCT1 DNAJC25-GNG10 RFC2 CEP68 PPP1R18 PIP4P2 WDR90 PLEKHO2 ZNF660 AVL9 ARAP1 TARS3 TYMP YIPF2 EXO1 HEBP2 PELP1 POLA1 GYPE CLMB COBLL1 DYSF PARVB HMBS XBP1 GLRX2 SWSAP1 MOB4 PIWIL4 B9D1 AIF1L HELLS C1orf159 TMEM14A CCT2 SGTB PUS7 RSPO2 ZNF530 C6orf163 IFITM1 TOB1 PDE6B STAT5A RPUSD4 CREB3L4 PIAS2 EGFL7 TSG101 EMID1 C1orf216 UBASH3B MECR TNFSF10 MGAM LETM2 RHAG MSRA JUNB H3C13 SIRPD CCNE2 KIF5C WASF2 SPAG1 MGLL LPP BCAT1 MATCAP1 EIF2AK2 ACOX1 ZFPM1 FAM219A CRISPLD1 TMEM9 PTPN22 GPR137B SLC28A3 CLSTN1 IRAK1BP1 OXER1 ADAM19 CYB5R1 TMED5 ZNF69 XYLB NPR3 ACSL1 DNPEP TMEM263 RINL PDK3 NOC3L FBL INKA1 MIX23 CCPG1 GSS INAVA STAT6 B3GALT4 CLSPN S100A12 WDR5 OR6N1 ZDHHC21 PNPLA1 FAM217B CPAP METTL1 MAP4K5 TMEM170B CTPS2 WDR35 FADS2 RNF130 CD55 ST3GAL3 METTL26 ABI2 RRP9 TIMM21 TMEM201 COQ10A FHIP1B CBX5 ZNF395 CTSL KLHL28 VEPH1 CD300A PANX1 HAPSTR1 EFHC2 CNKSR3 AKIP1 IGF2R BEX4 DKC1 DSN1 GRK5 ME3 TUSC1 LRCH1 CDC25A TFRC MYB TMEM92 NME2 DERL3 VARS1 A4GALT RSL24D1 GATA1 GCN1 MCM7 SLC71A1 ISYNA1 PRKAR2B IGSF6 ARPC3 GAD1 VIM ARMC10 AKNA MPZL3 ANO7 DNAJA4 TMED3 ADORA2A TGFBR2 CORO1A MTSS2 LEMD3 SHQ1 GOLGA8N AHCYL2 SLC25A15 SEMA7A LILRA1 RUVBL2 WDR12 OR6K3 PYCR3 FEN1 POLD2 PIMREG TPST2 MAP3K1 IL6R PIP5K1B ITM2C TMEM44 PIK3R5 UBXN11 RAB33A C17orf58 TRIM39 NUP35 RXRA ZBTB16 CMTM1 RTEL1 CHMP1B TNFRSF10A CDC42EP3 LZTS2 STEAP3 PADI4 HDHD5 SDCBP PITPNC1 BRIP1 ORM2 EHD1 BOD1L1 ODC1 PREX1 TCOF1 LARP1B ARFGEF1 TM2D3 HMGCR TMEM67 MOSPD3 KLF6 PRSS57 AUNIP CD74 ZNF221 MPPE1 PTX3 DGCR8 RNF19B PTBP3 ALDH18A1 RPS5 TGFB1 PTRH1 MARCHF2 RPS18 PLCB1 LPCAT1 BAHCC1 ECE1 HES6 PCBP3 SERTAD3 MAP1LC3A CYFIP1 NOP14 HIPK2 APRT MSL3 ZNF783 TRPS1 CTPS1 ARPC2 FNIP2 NHSL2 ZNF641 MILR1 SPRY3 LMAN1 JMJD8 KLF1 URB2 SPRY1 MYADM DPH2 APH1B GOLGA8R GRIK5 TMEM273 CCM2 MINDY4 ATP1A1 RLIG1 KIF21B CYBB PFKFB4 THOP1 PEF1 TP53INP1 UBLCP1 TTC22 MTMR2 MRPL11 ULK1 ZNF780A ARL2 HLTF NENF EFHC1 COQ10B DENND1C STK17B NAPEPLD CHI3L1 ARHGEF19 GRK6 DHX34 CLCN4 GRAMD1A RPLP0 ABHD13 SPTBN2 CASP1 FAHD2A MYO19 ZNF589 ZNHIT6 SPACA6 EPCAM ZNF730 HPDL GPATCH4 ABTB2 PLCXD1 GINS3 IPMK NOP16 IRF7 CKAP4 CDC42SE1 TIMP2 PDLIM7 FANCI RET MGAT4A UAP1 SH3BP5 IVNS1ABP PAQR7 CLN6 RIT1 MTERF3 DNAJC9 RAP1B HSP90AB1 RASA2 NREP EIF4ENIF1 CRACD CAPN3 MKS1 HESX1 SLC48A1 RILP SETD6 PFKP PDIA5 NADK2 NMNAT3 PRKAR1B FCRL1 HTATIP2 CCDC106 SLC31A1 EXOSC5 SP100 TYROBP LYAR HIBADH NHERF1 LTV1 SNCA SLCO5A1 P2RY2 NSUN7 GALNT6 ORMDL2 P4HB SLC34A1 GDPD5 TRIM28 KRT13 TNFAIP6 BMX OSGEPL1 TMBIM4 CAP1 COMT CD36 NOB1 RFFL SH3D19 RBFA DEDD2 RGS19 RTL6 FMNL1 PHLDA1 IL17RA TAF1B FKBP14 NIN RASL11A RELL1 MXD3 IQCC GMFG GNPNAT1 PAQR3 NUP188 TBC1D24 SUMF2 FAM13A KRT17 EARS2 SOCS2 SEMA4A ANKLE1 IFNGR1 ALAS1 CTDSP1 PLIN2 PTPRE TMEM220 SYNE1 SH2D3C STK4 GMIP XPOT ZNF449 HBD TM9SF2 YWHAZ PBK C3AR1 FAM209A TGIF1 C1orf198 RPS2 GABARAPL1 SUV39H1 SERPINH1 PDXK ADGRA3 IFNGR2 CDKL5 NANS SLC25A24 NUP43 AMPD2 UBE3D TMEM120A DENND5B LSP1 C16orf95 CLEC12A FECH MOB1B PFN1 KIF3C BCL6 GYPB CPPED1 MYO7B APOBEC3A TMEM53 PTPRS CYP4F3 ACSBG1 ACSM3 QPCT CCNB1IP1 PHYH GSTM3 PSPH DLGAP2 HEATR3 WNT5B GRK4 NASP SAMD10 AHSP IDS SLC11A2 RABGEF1 PGAM5 PEAK3 NMRAL1 MLNR HS2ST1 NEURL1B IL16 CCDC146 SFXN4 TSPAN5 RAB21 MMACHC JADE2 TRAF3IP3 ANKH RIPOR2 CYTL1 USP46 BATF3 FFAR2 DLG4 LURAP1 ZDHHC9 PLXNC1 SOCS6 TNFSF14 CYTH1 MMP25 ZNF726 RNF149 FPGS DDX54 PPAN CR1L ANXA4 KIAA1586 ZFYVE16 C1RL DENND2C LRRC34 CASP2 DNMT1 SIGLEC5 KIAA0232 XRCC2 SFI1 MIF TOMM70 FBXO4 SIGMAR1 KRABD3 CLUH BEND7 RAB8B MTHFS EML2 MEAK7 PAPSS2 SLC2A9 MACIR SLC43A3 CSF2RA APMAP NDRG1 NOLC1 CLEC4A CCDC14 MRPL12 ARMCX1 CYB5R2 GCLC WDR19 BIVM-ERCC5 DHX37 SLC2A1 NUDT6 PRPS2 NOTCH1 ALDOC FZD5 HOOK3 ANKRD18A PDLIM2 TNFRSF10D NMU RIOK3 HACD4 MTHFD1L KNOP1 CRLF3 SLCO4C1 LMNB2 PON2 GPR65 LIG4 APOC1 ST6GALNAC1 DEPDC4 PA2G4 ANXA1 ENTPD7 CD200R1 SLC25A21 TOR3A CSTPP1 GINS4 CYSTM1 NARS2 PLCL2 PNMA1 TMEM158 TTC21B GSAP BLOC1S1 WEE1 CARD19 CDC45 ORM1 ATIC MACC1 B4GALT6 BIVM WDR89 IPO7 IFI27L1 C18orf54 ARHGAP12 CEMIP2 IDH2 HS6ST1 SFRP1 ZNF519 HECA FOXO1 FKBP7 MGST2 RARA ABI1 IL18RAP LPGAT1 PYCR1 CTSS BTNL8 SMIM8 GEMIN4 UBXN8 LMO2 SLC2A3 EIF4EBP1 C18orf32 THRB NCS1 MDN1 LCA5 LGALS3 CCDC125 CAB39 MRPL17 NSD3 POLQ KIAA0040 WBP2 CPXM1 CEP76 ACTB KCNQ1 IL3RA EEF1B2 CDCA4 PFAS LRP8 VILL PAXIP1 PGBD1 NME1 WDFY4 HSPA1A CCDC171 SLC4A7 FBF1 HEMGN TLNRD1 ACBD6 PAQR5 COQ8A ELOVL3 GPCPD1 CEACAM3 ALDH1A1 LOXL1 FCN1 SSRP1 HP CPLANE1 TMEM217 ZNF551 JAML CTTN ZNF275 SLC66A2 TMEM71 INSC SFXN2 HK3 TINF2 ZNF106 ZNF487 URB1 ATAD3A CAPZA2 MTX1 VLDLR SCARB1 EEF2K GRTP1 GNG10 STK17A CARM1 AQP1 EML5 FBXO31 CYLD STK40 FGR FYB1 DTX4 CREBBP QTGAL GLIPR1 SDF2L1 MIF4GD MMP8 NRBF2 PPIH MALT1 PARP12 CDH23 RUSF1 SLA MCUR1 MAP4K1 FANCL MMP9 LAMTOR5 ZNF286A SAMD9L EVI2A DPYD SRM EMP3 SYNGR1 LILRA6 FTCDNL1 SHMT1 CASP10 LCP1 ZSCAN5A CARD16 FXYD6 COCH GAS2L1 NXPE3 KCNMB3 CLCN5 DCTPP1 QTRT1 TWSG1 DUSP14 RPP40 CSGALNACT2 SIGLEC14 ID2 SH3BGRL3 TUBB6 POLR1F PMP22 H1-1 PRPS1 NUP62CL ATAD5 RCC1 SLC35D2 SEPTIN11 SIRPB2 TCN1 ZNF354A PPP1R11 LTB THG1L BAZ2B PPEF1 GLT1D1 SEC14L4 SETBP1 TMEM64 ENDOG DNAJB4 RTN4 CYRIB MTMR14 MYL6 CCDC169 RSU1 GALNT10 HMGA1 BCAT2 RECQL4 DDX11 CCL28 TM7SF3 PFKFB2 ZNF681 MYO1F GRB10 HILPDA RNASEH2C PPIL1 CTNND1 LILRB3 TAB2 PDIA6 KHSRP B4GALT2 HACD1 SLBP MARK2 PRKCB WARS2 DEF8 CCDC88C IRAK3 KRCC1 DYNC2I2 USP37 PHF20L1 AOX1 ALKBH2 CD244 ITPR1 VARS2 CD99 YARS1 IL15RA RAB33B ASMTL HEATR1 MCM6 NNMT LARS1 PNP WAS SH3TC2 TMEM14C FUT1 DDX55 TLR1 MMADHC CYSLTR1 TREX1 EHD4 DYNLT1 AVEN FAM114A1 POFUT3 ZNF439 SH2D3A PLCH1 NECAB1 FSCN1 LMNA MYBBP1A TCEAL9 SYTL4 SEMA3C MISO1 ANXA2R IFT38 CRYBG2 CLIP1 MT2A MPI MLLT3 NTAN1 SMPDL3A ARID3B FANCM IGF2BP2 SLC33A2 SLC17A9 MSH5 TP53 SCML4 NT5C IL17RC ARAP2 TCEAL1 GAS7 ENDOD1 SLC26A6 APOBR SFXN5 FAM89A ALAS2 RAC3 TCTN2 USP3 ARMH1 SQOR RRP1 TRPV2 TIGAR LRRC45 RPS19 WDR27 ITGAM DSCC1 POLE2 POLR1C NT5M FRMD6 SLC46A3 EREG SERINC1 LIPA C5AR2 MICAL3 SIPA1 STAC3 PPT2 PI4K2A IFT140 POLR1E FCER1G SMYD5 EI24 SLC12A6 ELP6 LRPPRC EFHD2 ZNF70 CDC14B KIF1B IRAK2 HLCS CXCL1 FAR2 RAB3IL1 ZNF496 BZW2 MTBP WIPF1 PPP2R5B SLC16A3 FN3K ACO1 LGALS3BP CHAC2 CD4 SVIL PNPT1 PTPN9 DHRS12 GPR132 PLCB3 STOM HNRNPAB FUT4 HLA-F CNN2 MNDA SLC37A4 SETMAR LRRC8D PCGF6 PTPRJ DNPH1 MANF FAM110B NBEAL2 SNX11 LTB4R CFAP298 PLBD2 ADRB2 RPL3 KLF13 FBXO33 TP53I11 NAE1 FAM20B MXD1 HROB BMP2 SAMD8 NFKBID MARS2 OSBPL2 BLTP1 TRMT1 ADNP2 PCCB WWOX KLF2 KANK2 EMILIN2 TIMM50 ATOSB MCM10 SYNE2 NLRP3 IFRD2 MINAR1 PTBP1 RFC3 TFPI RAD9A ACAD8 AZIN1 GXYLT2 PLEKHH3 GPR141 RRP15 RNASE3 SMIM3 PCOLCE2 PRTN3 VIT ADARB1 PLOD3 ACTR3C CPM TNNI2 PARP1 TLE3 LGALS12 RAB4B PLSCR1 CNTNAP3 PRKDC CREG1 TOMM40 NLRC4 HK2 DENND2B SLCO4A1 BMAL1 SLC67A2 SMAP2 RNASEH2A GRK3 MRTO4 SLC37A3 C21orf58 ZNF724 SLC25A39 GLA TCP11L2 PRKACA DEFA3 NUP210 UBE2D1 MAK16 TMEM97 USP54 NDUFAF6 DPP7 IBA57 CD177 RRS1 NOP56 VPS54 ANKS1A TBCB STK33 TYSND1 SAP30 REXO2 HTRA3 MLC1 RAB18 CPEB4 SLC38A5 NF2 PPIB STON2 LANCL1 CSTB CFAP119 CDH1 PC ITGB2 RIPOR3 STING1 SLC7A7 ROCK1 ECE2 ANXA7 RELB ARHGAP25 RIMKLB HBA2 ZNF74 FAHD2B GMNN CDK5R1 FASTKD2 SH3BP5L KIAA0513 HOXA10 MTFMT CNOT12 FAM151B SIRPA RAB23 PLEC RRM1 RRM2B TMCC3 NAA40 ZNF175 AIFM3 EXTL2 HOOK1 WIPI1 STOML2 CLEC2D TVP23C SMAD5 NME7 RASGRP1 MYH10 HSD3B7 FGFRL1 SOS2 TIMM8A AFG3L2 CDKN1C ZFAND4 AMN1 ZC3HAV1L RGS12 ZFP36 MYOM1 GCA NT5DC2 APBB1IP NME4 GINS1 SGMS2 MAST3 MINPP1 FYCO1 TSPAN2 KLHDC8B SPPL2B IKZF4 GNA15 NEMP1 SCML2 HSPA4L MUC19 RHBDD3 TOP1MT NUCLEOLIN ZNF680 BASP1 MTSS1 SLC7A1 KEL SNX20 TRAF1 PMS1 DHRS3 FAH IMPDH2 SLFN12L KMT5B FKBP15 PDCD11 LRRC20 ZSCAN31 RNF8 NDUFAF4 HLA-E ZNF629 FKBP4 DYRK2 NCOA3 S100A6 CYB5R5 ADAM15 NOP58 LRRC25 SCAI ARHGEF37 DLC1 TENT5A CDRT4 WRN CHMP3 TBC1D32 TGFA HYOU1 ADD3 LYRM4 C5AR1 CA2 POLE3 MSH6 TFAP4 EIF4G1 NATD1 ALG3 FOSL2 ENY2 PIK3AP1 RAD54B METAP1D PPP2R3C SAAL1 SEC63 RHBDF2 SAV1 DEFA1 RAB10 SDC4 BNIP3L GEMIN8 LONP1 TRIM65 KIF24 EZH2 AZU1 CDA IL1RN SLC2A13 SLC39A8 KCNE1 ZNF516 CTBS VWCE SLC22A31 ZNF121 SLC5A6 F12 DNAJA3 DNAAF11 PHF10 NEDD4L FBLN5 GDI1 RFTN1 ZNF625 FAAH NCOA2 SLC6A8 ASRGL1 LRRC1 GTF3C4 LPL SEMA4B GAB2 CAMP NOPCHAP1 POGLUT3 EIF5A FGFR1 FASN COL23A1 SNX18 POLD1 RPL13 VWA5A CASP8 SDR39U1 FANCC DPH6 IKZF1 VASP MAPK3 TP53INP2 PPP2R2A CDK6 ARHGEF3 DPY19L1 AKTIP HVCN1 SENP2 BMF ELOVL6 SLC35B2 ZNF273 P2RY10 SPG21 BEX3 NIBAN2 CHID1 MEGF9 NUCB2 DTL SNX8 DECR2 SLC41A1 POLR3H MBP SLC36A1 TARBP1 EPDR1 ENG EXOSC2 SLC25A42 DDX31 LDLRAP1 CPOX ARRDC4 VSIR ZBTB25 TRIM10 ANKRD26 NINJ2 EVI2B FCAR BST1 ERCC1 SPAG16 ZNF850 ATP6V0E2 MRM1 WRAP73 POLR1A KCTD12 TONSL ACHE OSCAR ZDHHC14 KLHL5 ST6GALNAC4 SNX3 MTMR10 ELANE PTX4 UNG TMEM131L CYFIP2 PDXP OPLAH RASSF3 PDIA4 EPCIP ZNF219 GNA12 SPATA33 RFX8 CAD SLC15A2 PADI2 CCSER1 MIMS1 AGTPBP1 LITAF ZFP64 CPLANE2 TANK LSM10 RAB7B MTHFD1 YPEL5 MLEC ADGRG1 ANKRD22 STMN3 LRRK2 TMEM65 LVRN PXN QDPR FBXW9 CPT1A SLC22A23 TP53I3 SUMO4 FAM120C ZFAND2B TSPAN13 TRUB2 BTN2A2 PPRC1 ASAH1 GRINA ABCC4 GSE1 SGK3 STT3A TIMELESS MYL12B NLRC5 CNRIP1 AGO4 SEC14L2 TMEM231 MCM8 WASHC4 ZGRF1 ITSN2 LAMTOR3 EIF2B3 CDC7 PPP5C MCCC2 GSK3B CLDN10 SUSD3 LIMD1 MICALL2 FEM1C MYL12A XRCC3 IQSEC1 ARPC4-TTLL3 SP140 LONRF1 ATP1B3 FNDC10 UTP4 AKIRIN2 CD83 CD53 IL4R LST1 BACE1 KNTC1 HCK KDSR ERI1 CLINT1 KIF13A N4BP1 SLC35F2 CCDC167 TSEN2 IFT56 MTF1 FUCA2 TRPM6 MTCL1 RAB29 IFITM2 CMBL CLU MS4A3 FPR1 SRD5A3 ERFE PATZ1 SLC1A5 HSPB1 DENND2D RAB19 TXNDC5 ADAM22 KCNQ5 SMIM1 MYD88 PPP1R16A IQGAP2 GPT2 GINS2 PAG1 OR6N2 SLC1A3 ANKRD34B DNAH14 CLGN SEC24D CNTNAP3B CDT1 STAB2 PRDM11 ZDHHC3 TSEN54 RASGRP4 RBM38 PGLYRP1 FGD3 HACD3 NUP214 PCBD1 KANSL3 ITGA4 UBE2B ABHD5 HAUS5 TNFRSF12A DLD P3H3 RPF2 NPEPPS METTL9 ABHD4 PLA2G12A TFR2 CRISP3 PRRT4 ANKRD37 ABHD14A TWIST2 CYP4F12 ATP2C2 PDSS1 NAT10 KLHL2 FKBP9 PEBP1 MSH2 CEACAM6 CD48 DAW1 PLP2 DAAM2 ZHX3 LTF SLC9B2 RPL36A ST7 SIGIRR CDC42BPA RNASEH2B PAQR8 IL40 MOK TRIB2 ZDHHC18 ANK1 PELI1 HTRA4 DYNLRB1 CD96 CUEDC1 CAPZB MRPS2 PM20D2 CHTF18 CHN2 TIGD2 UHRF1 CENPM HLX CHCHD6 KLF7 EME1 NCKAP5L ZSCAN2 CD82 SLC16A1 SEPTIN8 GPR84 TMA16 ARMC6 ZNF318 SELENBP1 CTSW MRPS25 POLR1B MAP3K3 PPP2R5A ARHGAP32 TRMT61A INPP5K KIF21A RGS14 CAPG CHST1 DHRS9 SLC44A2 ENTPD6 LAMTOR1 ENPP4 UBE2F FKBP1A CSF2RB ARHGAP9 GJB6 ATP2B4 NOP53 AKR1C3 INTS7 MYBL2 NFU1 HSF2 MDFIC MAP2K6 ARHGAP23 RPSA2 MPO GRAMD1B ADGRE3 CMSS1 CLEC11A PRDM5 RHOG CTSG CCDC86 PLPP5 PPP1R3D FUZ G6PD SPNS3 DBNL CDKN2D YBX3 BRIX1 OSBPL5 SWAP70 TFB1M ATP11A AFG2A FAXDC2 STX3 LRP5 ATP7B FAM8A1 SLC27A2 CXCR2 SHKBP1 GCAT NUDT12 HAUS7 CISH KLHL6 FARS2 CYB5A BTNL3 LAGE3 PATL1 UNC119 NFE2L3 MORN2 ALOX5 C19orf38 ERI2 CENPU PYGL PIEZO1 REPS2 ISOC2 TVP23C-CDRT4 TMEM266 H3-3A ACADS TSPAN3 PPAT NUFIP1 CAMKMT LSM11 IPO11 AGFG2 TGM2 CFL1 GMPPB NINJ1 RPL10A BCL7A TAF9B DEFA1B USF3 SLC35F6 PRRG4 TIMM13 SLC7A5 RAB43 PXDC1 DTD2 DNAJC6 PTGES ATP9A P2RY8 CALHM6 ABHD15 SPTA1 LBR CDK2AP1 FBXO10 MRPL37 H3C1 ADD2 KLHL23 TERF1 SLC29A1 TNS1 GALK1 POLR3D RAB24 ZMYND11 TRIM6 HADH LFNG PLEKHA5 NEU3 TNKS2 DDX10 NUP160 CHCHD4 CHST11 ADCY3 USP11 MGAT3 TMEM144 DBP MARVELD2 CCDC34 H2BC26 CD101 TAGAP TRIM9 IPO5 DMC1 NFIL3 DAPK1 GNG2 ICA1L MRI1 FAM124B RTN3 TREML2 BRAT1 ABCE1 ACP6 MAN1A1 ARVCF SPSB2 DEFA4 ZDHHC7 PRIM1 LRFN4 PUS1 TRIOBP TCF3 TADA2A METTL21A CENPP TUBGCP5 WDHD1 FOXRED2 RDH5 PNPO ATG9A SNN BMAL2 SNX22 VNN1 PKD1 ICAM1 MEST DAG1 TCAF1 CXCL6 CEP41 PLEKHG3 PRMT6 DDAH1 TCTN3 COA7 GRWD1 PLXND1 SLC2A4 ERLIN1 MSRB1 RHCE TRAP1 EEIG2 MYOF FANCD2 SFMBT2 SAMSN1 PRPF19 JAK2 EGFL8 HGH1 FIGNL1 LDHA SMIM10 GCFC2 KCTD21 PUM3 C3 ATG2A AHI1 RAB11FIP3 CPNE3 GLIPR2 NEB AP3S1 MTAP INKA2 ANO10 TUBA4A OGFOD3 SNX21 KL STIM2 YBEY RFC5 NAALADL1 MPHOSPH9 BSPRY SCAMP4 SULT1A1 STRBP SMARCAD1 TENT5C IARS1 PRDX2 SLC2A10 PIGQ MYH9 ZBTB18 MRPS17 ME2 UGT3A2 HOMER3 FGD4 PIK3R2 COQ3 CEP83 SKP2 HBQ1 C1orf162 WDR4 ITGAL DDX51 CLEC4D SUCNR1 NHLRC1 CRISP2 PSTPIP2 LETM1 SKIL ZBTB10 ABTB3 RPSA UTP20 CCSER2 RCN1 PIK3CG LIMS1 MCM4 ZMYM3 NOD2 FHL2 PCNA PAK1 ALDH4A1 GYPA CDAN1 MFAP3L MICAL2 BEST1 MCM2 SPOPL LRRN1 KDM7A PTMA NAA15 NEDD9 PPP1R12A SUV39H2 FAM178B PTTG2 RHEX LIG1 SMIM24 QSOX2 ADAM9 SNX9 ATAD2 IGFBP7 LRSAM1

Column: NIHMS81039-supplement-Table_S1.xlsx-MM-BN-Ensembl_gene_id
Caption: analysis between subsequent stages and between the initial and the final stage (Figure 1B; **Table S1**)
Genes (488): SNN TUBA1A CEP78 CCNE2 OSBPL11 CEP290 PDE4B GAB2 JAML SCML4 CYRIA ARHGAP29 IGSF6 STMN1 SV2A SLC35B2 CAMP TNFRSF10C NEMP1 ZGRF1 ABCC5 XKR8 RAD54L UAP1 SUV39H1 RAB13 NUP58 STEAP3 TTC39C SH3RF3 CAMK1D FCGR3A PLAUR MMP25 IMMP1L STIL CDK5R1 EIF2D FUT7 TFEC MPEG1 ADAP1 CD300A GIMAP4 RGS2 C5AR1 CDC25C NSD2 RHOQ FKBP5 CEMIP2 B3GLCT TREM1 CENPN RRM2 RESF1 NEIL1 EPOR ERI2 CENPI H4C3 FKBP14 RAD51 S100A12 FCGR3B GORAB FBXO5 FIGNL1 CTSS BRIP1 TRANK1 AUNIP MYBL2 CDK2 DYNC2I2 TRAIP RRM1 CENPM ATP9A ZBP1 ECHDC2 SPATA2L SLC7A7 SLC34A1 ACSL4 C17orf107 LILRB3 SLC37A3 PRNP HPD SEMA4D LMTK1 KIF24 WDR62 CACUL1 GJB6 CKAP4 CASS4 RAPGEF3 MTBP F5 GABARAPL1 TIMELESS ARAP2 IFNGR1 H2AC17 PIM2 PTGS2 LIMA1 CLEC4A SHB PHOSPHO1 BEST1 RBM19 TMEM106C USP31 KLF6 STARD10 TNFRSF1B SLC11A1 PLK4 OPLAH GOT1 SYTL3 SPN DDIT4 ANKS6 PTGR1 ZNF367 MELK H1-3 SMC2 SELL C9orf72 GMNN BTNL8 TYMS CAMKK1 NUSAP1 RECQL4 FANCI TK1 PLD6 SLC43A3 ETS2 CENPW HYI CHST2 ATAD2 SPC24 ZNF467 KIF15 TRIP13 GPR65 WDR76 CEACAM6 H1-5 CDCA3 RAD51AP1 FPR1 TOB1 CYTIP SKA2 KIFC1 RIPK4 PCOLCE2 SAT1 ZWINT GINS1 CTPS2 ARHGAP5 SDCBP MS4A3 SBF2 KIF22 HASPIN CBX5 C2CD4B TENM1 AHCTF1 CDCA4 ERCC6L MAP2K6 TSHZ3 TLR6 EZH2 EPHB4 PIMREG GNG2 DLGAP2 SLFN13 IL1R2 PITPNC1 GPRASP3 RASSF3 CLEC4E NOTCH1 ESCO2 MS4A6A KIF2C CMTM1 MAP4K4 TLR8 DPY19L4 RARA SIPA1L2 TIGAR SCD ST6GALNAC2 BIK DGAT2 MT1F OR6N2 OSM ZNF629 CEP19 RNF149 BRCA2 TCF19 LTB HAUS5 LSM5 KIF4A H2BC9 H2AC11 PDLIM2 DIAPH3 EPB41L5 SRPK2 INKA2 SLC43A2 PLPPR2 POP5 SLC24A3 NET1 G0S2 CDK1 XRCC2 SKA1 MSRB3 CD55 CMTM3 MXD1 PROK2 MPHOSPH9 IDS PDLIM7 CDC45 STEAP4 CKLF BCL3 MOB3A H2AC13 MAPK13 ORC1 GINS3 UBE2T DGCR8 GTSE1 YPEL3 CLSPN FZD6 STPG1 H4C8 TMEM169 H2AC8 BBLN ID3 FGL2 CRISPLD2 ITGAX CCDC69 GLUL LAMB3 MANSC1 PILRA S100A4 SLPI H4C2 CENPL TANC2 CRTC3 RBL1 H2AC15 PAQR8 TIPIN PRC1 CERS6 FTH1 BDH1 CHEK2 TMX4 CPAP FOSL2 IFRD1 H2BC11 IQGAP3 DNAJC9 TMCC3 DNA2 TMEM45B HK2 CKS1B GALNT14 ADISSP HMGN2 TSEN34 LIMD2 RETN ABCA13 CASK MARCHF8 RPGRIP1 LGALS1 STK17B RBBP7 CR1 CENPK DTX4 TRAF5 SLC15A3 C21orf58 SLC6A6 KIF11 GAPT PFKFB2 AURKB BMX LRRC45 E2F7 TACSTD2 ADAM19 CCNJL KIF1C QSER1 C5orf34 CD44 RBM47 TGFA PRRT4 TBL1X CERS4 PLXDC2 IFITM10 GALNT12 EXOG ASF1B PTTG1 KAZN RAB4A LIG1 DMC1 FCGR2A E2F8 FFAR2 H2BC17 LRRK2 GIMAP8 EXO1 RUSC1 OXCT1 MND1 THUMPD2 FANCG CENPU H2BC8 H4C9 PTGDR DDIT4L CDC42EP2 RBP7 CHST11 CDC14B VNN2 NPL SLC2A3 PDE3B DTYMK H4C14 ROPN1L NUP188 PRR7 CDC7 H3C7 DDAH2 GLIPR1 TNFSF10 TLR2 EXTL3 KCNK5 ARHGAP45 TAF9B PKMYT1 DYNLT3 ACSL1 GPAT3 NCAPG2 ARHGEF11 TOP2A ARHGAP26 CTDSPL CDKN2C NRM OXER1 NLRP1 OTUD3 ST14 NINJ1 BIRC5 TNFSF8 XRCC3 GGH EFHC1 H2BC12L CHST15 HECW2 LRRC75A CYTH3 CPD FBXO43 RAD54B OIP5 ZDHHC18 FKBP8 GRK5 HMGB3 LILRA6 RASGEF1A ATM RNF222 ZC3H12C DNMT1 ADGRE3 BCL2A1 MARCKSL1 LRFN1 EXT1 YEATS4 HROB PRKACA CX3CR1 BATF3 CDC25A CCNF HIRIP3 IRF1 RIPOR2 ACOXL CD14 ANKRD55 PREX1 PARP2 IQSEC1 KNTC1 MAD2L1 UPP1 NABP1 TCEAL3 DTL CD59 H1-2 MGLL HJURP PCLAF WDHD1 BBC3 PRADC1 SULT1B1 HOMER3 CENPP RACGAP1 R3HDM4 TROAP MTMR6 ATAD5 LRIG1 MMP9 CCDC112 H4C11 FOXM1 ALMS1 TNFRSF8 CDCA5 ACTL6A SHCBP1 FRMD3 DUSP1 PCNA
